Gene lists read by software from the paper's tables and supplementary files (Rummagene). Names were converted to human gene symbols, whatever the organism studied; row order is not kept.

Genes (7): RPS20, RPS23, RPS18, RPS21, SLC25A5, RPS19, CD4
Column: jmb-36-e2609002-supple.pdf-3-Abbre

Paper: PMC13655590
